Source: Rummagene, which extracts columns of genes from supplementary tables. Genes are given as human symbols even where the study used another organism, and not in the table's order.

Genes (14): CHRNA7 DISC1 DRD2 DTNBP1 MAL MBP MDH1 NPY1R NRG1 PICK1 PIK3CD PIK3R3 PPP1R1B SELENBP1
Column: fncel-07-00095.nxml--Unnamed_0
Caption: identified dysregulation of the ubiquitin proteasome system (UPS) using pathway analysis (Bousman et al., 20**1**)  Gene expression biomarkers for schizophrenia in blood and brainGeneCHRNA7DARPP-32DISC1DRD2DTNBP1ERRB3ERRB4MALMBPMDH1NPY1RNRG1PICK1PIK3CDPIK3R3SELENBP1

Paper: PMC3693064
